Gene lists read by software from the paper's tables and supplementary files (Rummagene). Names were converted to human gene symbols, whatever the organism studied; row order is not kept.

Genes (7): ATG5, ATG7, CCPG1, GNPTAB, LAMP2, TFEB, VMP1
Column: main.nxml-Table_1-Gene

Paper: PMC12648722
